Gene lists read by software from the paper's tables and supplementary files (Rummagene). Names were converted to human gene symbols, whatever the organism studied; row order is not kept.

Genes (201): ABCA1, ABCA9, ABCD1, ABCF1, ABCF2, ABHD12, ABI1, ACIN1, ACOX3, ACVR1, ADAM15, AGPAT4, AKAP13, APOBEC3B, ASCC3, ATP2C1, ATP6AP1, ATP8A1, BCAS2, BST1, BYSL, C1QA, C1QB, C1QC, CD163, CD180, CD40, CD68, CD72, CD84, CD93, CDC5L, CDKAL1, CFP, CHID1, CHORDC1, CLCN3, CLCN5, CLEC10A, CLEC4A, CLEC6A, CPT1A, CSF1R, CTSC, CUL3, CUL7, DAGLB, DCP1A, DCP2, DEK, DENND1A, DNMT1, DOCK10, DOCK2, EDC3, EIF4A3, EIF5B, ELAVL1, ELMO1, ENDOD1, F13A1, FAM120A, FCGR1A, FCGR2B, FCGRT, FOLR2, FTSJ3, FUS, G3BP1, G3BP2, GAK, GEMIN6, GHDC, GM2A, GNL3L, GOLGB1, HCK, HERC2, HLA-DMB, HNRNPA0, HNRNPAB, HNRNPD, HP, ILF3, ITGAX, ITPR1, ITPR2, ITPR3, KCTD10, KCTD12, KIF2A, KRT10, KRT5, LAS1L, LGMN, LMAN2L, LRRC25, LRRFIP1, LY86, LY9, METAP2, MOSPD2, MPEG1, MRC1, MSR1, MTA2, MYO1F, MYO6, NCAPD3, NMT1, NONO, NUCLEOLIN, NUDT21, NUMB, NXF1, OTULINL, PARP3, PHF6, PHLDB1, PI4K2A, PLBD1, PLD3, PLD4, PLEK, PLIN1, PPFIBP1, PRCP, PRPF8, PRRC2C, PSIP1, PSMB8, PTGS1, PTPRJ, PURA, PWP2, RAB3GAP1, RAB3GAP2, RAE1, RBM3, RBMS1, REPS1, RHBDF2, RNPS1, RPL27, RPS29, SEL1L, SFPQ, SH3D19, SIGLEC1, SLC29A3, SLC9A6, SLC9A9, SLMAP, SMC1A, SMC2, SMU1, SNRNP200, SNW1, SNX6, SNX8, SOAT1, SON, SPATS2, SRPK1, SRSF1, SRSF3, STAB1, STAU1, STON2, SYNCRIP, TBXAS1, TCOF1, TEX10, TGFBI, TGM2, THOC2, THRAP3, TLR7, TLR9, TOP1, TOP2B, TPM4, TREX1, TRIM14, TRIM25, TSLIG3A, TSPAN14, U2AF2, UNC93B1, UPF1, USP12, USP7, USP9X, UTP20, UTP23, VEZT, VRK2, WDR18, YIF1B, YY1, ZC3HAV1
Column: mmc2.xlsx-GO_Before_sucrose-Unnamed_1
Caption: IgG-EVs and anti-CSF1R-EVs by setting a mean fold-change (FC) of >1.7 as arbitrary threshold (**Tables S1**)  Table S1. List of MC38-Tumor-EV Proteins (before and after Sucrose Gradient Fractionation) with Mean IgG versus anti-CSF1R FC > 1.7 and Related GO Terms, Related to Figure 2

Genes (266): ABCA1, ABCA9, ABCD1, ABCD2, ABCD4, ABHD12, ABHD15, ACAD11, ACOX3, ACP5, ADAM8, AKAP13, ALG6, AMFR, ANKIB1, ANKRD46, AP3D1, APOBEC3B, APOM, APP, ARL6IP1, ARPC2, ASAH1, ATP13A2, ATP6V1D, ATP8A1, B4GALT7, BLVRA, BMP2K, BRK1, BST1, C1QA, C1QB, C1QC, CA3, CCDC77, CD163, CD180, CD302, CD48, CD72, CD74, CD84, CD93, CEPT1, CFD, CFP, CHID1, CLCN7, CLEC10A, CLEC4A, CLEC6A, CNP, CNPY3, COTL1, COX15, CROT, CSF1R, CSRP1, CTDSP1, CTSC, CTSH, CUX1, CYP4F3, CYP4V2, DAB2, DAGLB, DDX20, DECR2, DEK, DENND4C, DGKE, DHX30, DNAH3, DNAJC1, DNAJC16, DOCK1, DOCK10, DOCK2, DOCK4, DOCK5, DOCK9, DPM1, EHD4, ELMO1, ELMO2, ENDOD1, ENTPD2, EPB41, EPHX1, EPHX2, ERAP1, ERH, ERP29, EVI2B, EVPL, F11R, FABP4, FAM120A, FCER1G, FCGR1A, FCGRT, FDFT1, FERMT3, FKBP1A, FMNL1, FNDC3A, FOLR2, FURIN, FUS, GAPVD1, GATM, GBGT1, GDE1, GNG2, GNL3L, GNPAT, GOLT1B, GPAA1, GPC4, GPR108, GPX1, HEXB, HFE, HINT2, HLA-DRB1, HMGA1, HNRNPAB, HP, HSD17B11, IFI30, IFNGR1, ITCH, ITGA4, ITGA6, ITGAX, ITPR1, KIF13B, KIF2A, LCP1, LGMN, LPCAT2, LRRC25, LRRC8A, LRRFIP1, LY86, LYAR, MACF1, MAN1A1, MAN1A2, MAN2B1, METAP2, MGRN1, MINPP1, MOV10, MPEG1, MRC1, MRPL54, MSR1, NAAA, NAMPT, NCAPD3, NCKAP1L, NEDD4L, NEMF, NIBAN1, NPEPPS, NUDT21, NUMB, NUS1, OSTM1, OTULINL, P2RX7, PANX1, PARP4, PCDH18, PCYOX1L, PDZD8, PEX12, PEX5, PGAP1, PHF6, PIP4K2A, PLA2G15, PLAU, PLCB3, PLD4, PLIN1, PNP, PNPLA7, POFUT1, POFUT2, POFUT4, POGLUT1, POGLUT3, PPT1, PRKAR1A, PRKCD, PRKD3, PTGS1, PTPN1, PTPN2, PTPRJ, RAB11FIP5, RAB3GAP1, RAB43, RASA3, RBMS1, RCN2, RHBDF2, RP2, RPL23A, RPL28, RPS29, RSL1D1, SACS, SCPEP1, SEC11C, SEC16A, SIGLEC1, SIL1, SLC12A9, SLC15A4, SLC27A1, SLC29A3, SLC35B2, SLC37A2, SLC9A9, SNRPD1, SNX8, SRSF4, STAB1, STING1, STK11IP, STX16, SUMF2, TALDO1, TAOK1, TBXAS1, TCEA1, TCOF1, TGFBI, TLR2, TLR7, TLR8, TLR9, TMEM101, TMEM129, TMEM175, TMT1A, TPD52, TRA2B, TRIM14, TRPV2, TTR, TXN, TYSND1, TYW1, ULBP1, VMA12, VPS29, VPS45, VTI1B, XRN1, ZBTB38, ZDHHC13
Column: mmc2.xlsx-GO_After_sucrose-Unnamed_1

Genes (58): ABCA1, ABCA9, ABCD1, ACAD11, ACOX3, APP, ASAH1, ATP8A1, BST1, C1QA, C1QB, C1QC, CD180, CD48, CD72, CLEC10A, CSF1R, CTSC, CYP4F3, DAGLB, DOCK1, DOCK10, DOCK2, DOCK4, EHD4, ELMO1, F11R, FCGR1A, FNDC3A, FOLR2, HEXB, HLA-DRB1, HP, ITGA4, ITGAX, LPCAT2, LRRC25, MAN1A1, MPEG1, MRC1, MSR1, OTULINL, P2RX7, PRKCD, PTGS1, RAB43, SIGLEC1, SLC12A9, SLC29A3, SLC37A2, STAB1, STING1, TBXAS1, TGFBI, TLR2, TLR7, TLR9, TRPV2
Column: mmc6.xlsx-GO_TAM-EV_signature-Unnamed_1
Caption: pathways. The graphical representation limits connection of each protein to two pathways (see also **Table S5**)  Table S5. Proteins of the MC38 TAM-EV Signature and Related GO Terms, Related to Figure 4

Genes (453): AAMP, ABCC1, ABCC3, ABCD1, ABHD12, ACO1, ACOX3, ACSF2, ACSL5, ADAM17, ADAM9, ADO, ADSS1, ADSS2, AIF1, AIFM1, AKR1E2, ALAD, ALDH16A1, ALDOC, AMDHD2, ANP32E, AP1S2, ARHGAP17, ARHGEF2, ARHGEF6, ARHGEF7, AS3MT, ASAH1, ASL, ATP1B3, ATP2B1, ATP2B4, ATP6AP1, ATP6V0A1, ATP6V1F, ATP6V1G1, ATP8A1, BAX, BCL2L1, BIN1, BIRC6, BLVRA, BPNT1, BRCC3, BST1, BST2, BTF3, BTK, C1QA, C1QB, C1QC, C5AR1, CA1, CAMK1, CAMK1D, CAMK2D, CAPG, CARD9, CASP1, CASP7, CASP8, CAT, CBR1, CBR3, CCDC124, CCDC22, CCDC6, CCR5, CD180, CD2AP, CD36, CD38, CD48, CD72, CDK6, CFL2, CKB, CLCN5, CMKLR1, CNBP, CNP, CNPY2, CNPY3, CNPY4, COG5, COMMD1, COMMD3, COMMD4, COMMD5, COMMD7, COMT, COPS5, CPPED1, CPT1A, CRK, CRYL1, CRYZL1, CTNND1, CTSA, CTSC, CTSS, CUL1, CYFIP1, CYP4F3, CYTH4, DAB2, DAGLB, DCK, DCTN2, DCXR, DDI2, DECR1, DENND10, DHCR7, DHX58, DNAJB1, DNAJB11, DNAJC3, DOK2, DPP7, DPYSL2, DUSP3, DYNC1LI2, EEA1, EEF1A2, EFR3A, EHD1, EHD4, EIF2B5, EIF4E, ENO3, ENTPD1, EPB41L2, EPS15, EPS15L1, EVL, EXOC5, F11R, FAF1, FAIM, FAR1, FCGR1A, FCGR2A, FCGR2B, FCHO2, FGD2, FHL3, FKBP15, FKBP2, FNBP1, G3BP2, GAA, GATM, GBA1, GBP1, GBP4, GBP5, GBP6, GBP7, GLOD4, GLTP, GMDS, GMFB, GMPPA, GMPPB, GMPR2, GMPS, GNA13, GNPDA1, GNPNAT1, GORASP2, GRAP2, GRIPAP1, GRN, GSS, GTF2F2, GUF1, H6PD, HARS1, HEATR5A, HGSNAT, HIP1, HLA-DRB1, HLA-E, HLA-G, HMOX1, HP, HSD17B4, HYOU1, IAH1, ICAM1, IFI16, IFI35, IFIH1, IFIT2, IFIT3, IGBP1, IKBKB, INPP5D, IQGAP2, IRF5, ISOC1, ISYNA1, ITGA4, ITGA5, ITGA6, ITGAV, ITGAX, ITGB5, ITIH4, ITPA, ITSN1, ITSN2, IVNS1ABP, KLC1, LCP2, LGALS9, LGMN, LPXN, LRP1, LRP1B, LRPAP1, LRRC25, LSM2, MACF1, MAN2C1, MANF, MAP2K1, MAPK9, MARCKS, MAT2B, MCMBP, MDP1, MFSD1, MNDA, MORC3, MPP1, MRC1, MRI1, MSR1, MTAP, MTMR9, MVD, MYG1, MYO1C, MYO1E, MYO9B, NAAA, NAE1, NAGK, NAGLU, NAGPA, NANS, NCKAP1L, NECAP2, NEK7, NEU1, NHLRC2, NIBAN2, NIT2, NMI, NMRAL1, NMT2, NPC2, NRBP1, NRDC, NT5DC1, NT5E, NUBP2, NUDC, NUDT2, NUDT5, NUP62, NUP88, OS9, OTULINL, P2RX4, PACC1, PAOX, PARP1, PARP9, PARVB, PDAP1, PDLIM1, PDXK, PEPD, PFDN5, PFDN6, PFKL, PFKP, PGM1, PGM2L1, PGM3, PHF11, PI4KA, PIK3AP1, PIK3R1, PIP4K2B, PLA2G15, PLA2G4A, PLAAT3, PLBD2, PLD4, PLS3, PLXNB2, PLXND1, PML, POLR2E, PON3, PPM1A, PPM1G, PPP1CB, PPP1R9B, PPP4C, PPP5C, PPP6R1, PPP6R3, PPT1, PPT2, PRCP, PREX1, PRKACA, PRKACB, PRKAR1A, PTGR2, PTK2B, PTPN23, PTPRJ, QDPR, QKI, QNG1, RABEP2, RABGGTA, RANGAP1, RAP1GDS1, RAP2B, RARS1, RENBP, RER1, REXO2, RGS10, RIPK1, RIPK3, RNF213, RP2, RPL18, RPS21, RPS6KA3, RRM2, S100A10, S100A13, SAE1, SBF1, SCAMP1, SCAMP3, SCLY, SCYL3, SDCBP, SDF2L1, SERPINB6, SERPINB9, SF1, SF3A2, SGPL1, SGSH, SGTA, SH3BP1, SH3GL1, SH3GLB1, SIGLEC1, SIPA1, SIRT2, SLC12A7, SLC29A3, SLC35B2, SLC37A2, SLC43A2, SLC7A8, SLFN5, SMARCC1, SMARCC2, SMARCE1, SMPDL3B, SNAP23, SNF8, SNX1, SNX12, SNX2, SNX3, SNX5, SNX6, SPAG9, SPEN, SPR, SSU72, STAB1, STAT2, STAT6, STING1, STK24, STX12, STX4, STX8, STXBP3, SUMF1, SWAP70, TAOK3, TBC1D8B, TBXAS1, TGM2, THOC6, THOP1, THY1, TIAL1, TLR2, TLR7, TLR9, TMEM126A, TNPO2, TOR1A, TPR, TRADD, TRAPPC8, TRIM25, TRIP11, TRPV2, TSPAN14, TTC38, TTLL12, TXNDC9, UBE2K, UBE2Z, UBQLN1, UBQLN2, UCHL5, UCK2, UNC93B1, USP25, USP4, VAC14, VAV1, VPS13C, VPS13D, VPS33A, VTI1B, VWA5A, WDFY2, XDH, XPNPEP1, YARS1, YKT6, ZBP1
Column: mmc7.xlsx-GO_TAM-Cell_signature-Unnamed_1
Caption: of CD11b+ cells isolated by FACS from IgG- and anti-CSF1R-treated MC38 tumors (Figure S6A; **Table S6**)  Table S6. List of Proteins Detected in MC38 TAM-Cell (with Mean IgG versus anti-CSF1R FC > 1.7) and Related GO Terms, Related to Figure 5

Genes (943): AAAS, ABCA1, ABCA9, ABCB6, ABCB7, ABCC1, ABCD1, ABCD3, ABCD4, ABHD12, ABHD16A, ABHD17B, ABHD6, ACAD11, ACADVL, ACO2, ACOT8, ACOX1, ACOX3, ACP2, ACP3, ACSL1, ACSL4, ACSL5, ADAM10, ADAM17, ADAM9, ADCY7, ADGRA2, ADGRE1, ADPGK, AFG3L2, AGK, AGPAT1, AGPAT3, AGPAT4, AGPAT5, AGPS, AHNAK2, ALCAM, ALDH1L2, ALDH2, ALDH3A2, ALDH3B1, ALG1, ALG11, ALG2, ALG3, ALG5, ALG6, ALG8, ALG9, AMACR, ANKH, ANO10, ANO6, ANPEP, ANTXR2, ANXA11, ANXA3, ANXA4, ANXA5, ANXA6, AOC3, AP1G1, AP2A1, AP2A2, AP2M1, APMAP, APOA1, APOE, APOH, APOO, APOOL, APP, APRT, ARL1, ARL6IP5, ARL8B, ARMC10, ARPC1B, ARPC2, ARSA, ASAH1, ASPH, ATAD1, ATIC, ATL2, ATL3, ATP11A, ATP11C, ATP13A1, ATP1B3, ATP2A3, ATP2B1, ATP2B4, ATP5F1A, ATP5F1B, ATP5MG, ATP5MK, ATP5PB, ATP5PD, ATP6AP1, ATP6AP2, ATP6V0A1, ATP6V0A2, ATP6V0D1, ATP6V1B2, ATP6V1E1, ATP7A, ATP8A1, ATP9B, AUP1, AXL, B3GALT6, B4GALNT1, B4GALT1, BAK1, BCAP29, BCAP31, BGN, BNIP1, BPNT2, BRI3BP, BSCL2, BSG, BST1, C1QA, C1QB, C1QC, C2CD2L, C3, C5AR1, C5orf15, CACNA2D1, CALHM2, CALHM6, CANT1, CAT, CAV2, CAVIN1, CAVIN3, CCDC47, CCDC51, CD14, CD151, CD163, CD177, CD180, CD36, CD38, CD44, CD47, CD48, CD63, CD72, CD74, CD81, CDC50A, CDIPT, CDS2, CEMIP2, CEP131, CEP350, CEPT1, CERS2, CERS5, CERS6, CHCHD3, CHCHD6, CHMP1A, CHMP2A, CHMP3, CHMP4B, CHST14, CISD1, CISD2, CLCC1, CLCN3, CLCN5, CLCN7, CLEC10A, CLEC2D, CLINT1, CLN8, CLPTM1, CLPTM1L, CMKLR1, CMTM3, CNP, CNPY2, COL14A1, COL1A1, COL1A2, COL3A1, COL4A1, COL4A2, COL6A1, COL6A2, COL6A3, COL7A1, COLEC12, COLGALT1, COMT, COMTD1, CORO1A, COX15, COX4I1, COX5A, COX5B, COX6B1, CPD, CPNE3, CPQ, CPT1A, CPT2, CR1L, CRELD1, CROT, CSF1R, CTNNA1, CTSA, CTSB, CTSC, CTSD, CTSG, CTSL, CTSS, CTSZ, CYB5A, CYB5B, CYB5R1, CYB5R3, CYBA, CYBB, CYBC1, CYC1, CYP1B1, CYP20A1, CYP4F3, CYP51A1, DAB2, DAGLB, DCAKD, DCN, DDR2, DDRGK1, DEGS1, DERL1, DERL2, DHCR24, DHCR7, DHODH, DHRS1, DHRS13, DHRS4, DHRS7, DHRS7B, DIPK1A, DLAT, DNAJB12, DNAJC1, DNAJC10, DNAJC11, DNAJC13, DNAJC16, DNAJC25, DNAJC3, DNAJC5, DOCK1, DOCK10, DOCK2, DOCK4, DPAGT1, DPEP1, DPM1, DPP4, DPY19L1, DSE, DTX3L, ECE1, ECM1, EFCAB14, EFR3A, EGFR, EHD1, EHD2, EHD4, ELMO1, ELMO2, ELMOD2, ELOVL1, EMB, EMC1, EMC10, EMC2, EMC3, EMC4, EMC7, EMC8, ENDOD1, ENG, ENTPD1, ENTPD2, ENTPD6, EPHA2, EPHX1, EPX, ERAP1, ERBIN, ERG28, ERGIC1, ERGIC2, ERGIC3, ERLEC1, ERLIN1, ERMP1, ERO1A, ERP29, ERP44, ESYT2, ETFDH, EXT2, F11R, F13A1, F3, FAABTP, FADS1, FADS2, FAF2, FAM162A, FAM20B, FAM234B, FAM3C, FAR1, FARP1, FBN1, FCGR1A, FCGR2B, FCGRT, FDFT1, FGA, FGB, FGG, FIS1, FKBP10, FKBP11, FKBP2, FKBP8, FKBP9, FLOT1, FLOT2, FN1, FNDC3A, FNDC3B, FOLR2, FTH1, FUNDC2, FXYD5, G6PC3, GALK1, GALNT1, GALNT2, GALNT7, GBA1, GBP2, GCN1, GCNT1, GDE1, GGCX, GGT5, GGT7, GHDC, GHITM, GLCE, GLG1, GLIPR2, GLMP, GNA11, GNA13, GNAQ, GNG12, GNPAT, GOLGA2, GOLGA7, GOLIM4, GOLM1, GOLM2, GOLT1B, GOT2, GPAA1, GPC1, GPD2, GPR107, GPR108, GPR180, GPX4, GPX8, GRN, GSDMA, GSN, GUSB, H6PD, HACD2, HACD3, HACL2, HAL, HCCS, HCK, HEXB, HGSNAT, HM13, HMOX2, HPX, HS2ST1, HSD11B1, HSD17B11, HSD17B12, HSD17B7, HSDL1, HSPG2, HTATIP2, HTRA1, HVCN1, IARS2, ICAM1, IDH2, IDH3A, IDH3B, IDH3G, IFITM3, IGF1R, IGF2R, IGSF8, IKBIP, IL1RAP, IL6ST, IRGM, IST1, ITFG1, ITGA4, ITGA5, ITGA6, ITGAL, ITGAM, ITGAV, ITGAX, ITGB1, ITGB2, ITGB3, ITGB5, ITM2B, ITPR1, ITPR2, ITPR3, JAGN1, JAK1, KCTD10, KDELR2, KDELR3, KDSR, KIAA0319L, KIAA2013, KNG1, KTN1, LAMB1, LAMC1, LAMP1, LCLAT1, LCP1, LDAH, LDLR, LEMD2, LETM1, LGALS1, LGALS3, LGALS3BP, LGALS8, LILRB3, LMAN1, LMAN2, LMAN2L, LMBRD2, LMF1, LMF2, LNPEP, LNPK, LONP2, LPCAT1, LPCAT2, LPCAT3, LPGAT1, LRIG1, LRP1, LRPAP1, LRRC15, LRRC25, LRRC8C, LSS, LTF, LY75, LYN, MACF1, MAGT1, MAN1A2, MAN2A1, MAN2B1, MANF, MAOA, MARCHF5, MBOAT7, MCAM, MCEMP1, MCFD2, MCU, MDH1, MFGE8, MFN1, MFSD1, MGAT1, MGAT2, MGAT5, MIA2, MIA3, MLEC, MME, MMGT1, MMP14, MMP9, MOGS, MPDU1, MPEG1, MPO, MRC1, MRC2, MROH2B, MSR1, MT-CO1, MT-CO2, MT-ND5, MTARC2, MTCH2, MTX1, MTX2, MVP, MXRA8, MYADM, MYO10, MYO1E, MYO1F, MYO1G, MYO5A, MYOF, NAGLU, NAGPA, NAPA, NARS1, NBAS, NCAM1, NCEH1, NCLN, NCSTN, NDC1, NDST1, NDUFA10, NDUFA5, NDUFA8, NDUFA9, NDUFAF2, NDUFB10, NDUFB4, NDUFB5, NDUFS1, NDUFS2, NDUFS3, NDUFS7, NDUFS8, NDUFV1, NEB, NEDD4, NFXL1, NIBAN2, NINJ1, NNT, NOMO1, NPC1, NRAS, NRP1, NRP2, NSDHL, NSF, NUCB1, NUCB2, ODR4, OGDH, OGFOD3, OPA1, ORMDL2, OS9, OTULINL, P2RX4, P2RX7, P3H1, P3H3, P4HA1, P4HA2, PACC1, PARP9, PCK2, PCYOX1, PCYOX1L, PDGFRA, PDGFRB, PDIA5, PDZD8, PECR, PEDS1, PEX14, PEX16, PEX3, PEX5, PGAP1, PGRMC1, PGRMC2, PI4K2A, PI4K2B, PI4KA, PICALM, PIEZO1, PIGB, PIGK, PIGN, PIGS, PIGT, PIGU, PIP4P1, PKD2, PLAUR, PLD1, PLD4, PLEKHO2, PLG, PLGRKT, PLOD1, PLOD2, PLOD3, PLPP3, PLSCR1, PLSCR3, PLTP, PLVAP, PLXNA1, PLXNB2, PON2, PON3, POR, PPIC, PPL, PRAF2, PRDX5, PREB, PRG2, PRKAG1, PRKCA, PRKCD, PSAP, PSEN1, PTCD3, PTDSS1, PTGES, PTGFRN, PTGIS, PTGS1, PTGS2, PTPN1, PTPRA, PTPRC, PTRH2, PTTG1IP, PVR, PXDN, PZP, QSOX2, RAB14, RAB18, RAB21, RAB27A, RAB2A, RAB31, RAB32, RAB34, RAB43, RAB9A, RABAC1, RACK1, RAP2B, RCN3, RDH11, REEP5, RER1, RFTN1, RHBDF2, RHOT1, RNF213, RRAGC, RRAS, RTN3, S100A10, S100A11, S100A4, SACM1L, SAMM50, SAR1A, SCAMP1, SCAMP3, SCARA3, SCARB2, SCCPDH, SCD5, SCP2, SCPEP1, SCRIB, SDC2, SDHB, SEC11C, SEC22B, SEC23IP, SEC61A1, SEC61A2, SEC62, SEC63, SEL1L, SELENOF, SELENOS, SERINC3, SFXN1, SFXN3, SGPL1, SGPP1, SIGLEC1, SIGMAR1, SIRPA, SLC11A2, SLC12A2, SLC12A4, SLC12A7, SLC12A9, SLC15A3, SLC15A4, SLC16A3, SLC1A4, SLC20A1, SLC25A10, SLC25A12, SLC25A17, SLC25A20, SLC25A24, SLC27A3, SLC27A4, SLC29A1, SLC29A3, SLC2A1, SLC2A3, SLC33A1, SLC35B2, SLC35F6, SLC37A2, SLC38A10, SLC38A2, SLC39A7, SLC44A2, SLC4A1, SLC5A3, SLC6A6, SLC6A9, SLC75A1, SLC7A1, SLC7A2, SLC7A8, SLC9A6, SLC9A8, SLC9A9, SLMAP, SMPDL3B, SOAT1, SORCS2, SPARC, SPCS2, SPCS3, SPPL2A, SPPL2B, SPRYD7, SPTLC1, SPTLC2, SQOR, SRD5A3, SRI, SRPRA, SSR2, SSR3, ST3GAL1, STAB1, STAT1, STEAP3, STEAP4, STIM1, STING1, STOM, STOML2, STRA6, STS, STT3A, STT3B, STX11, STX12, STX4, STX7, STX8, STXBP3, SUCLG2, SURF4, SYNE2, SYNGR2, SYPL1, SYVN1, TAP1, TAP2, TAPBP, TAPBPL, TBL2, TBXAS1, TCIRG1, TEX10, TEX264, TGFBI, TGM2, THBS2, THEM6, THY1, TK1, TLR2, TLR3, TLR7, TLR9, TM9SF1, TM9SF2, TM9SF3, TM9SF4, TMBIM6, TMCC3, TMCO1, TMED1, TMED10, TMED2, TMED3, TMED4, TMED5, TMED7, TMEM109, TMEM11, TMEM120A, TMEM131, TMEM165, TMEM168, TMEM192, TMEM214, TMEM245, TMEM259, TMEM260, TMEM43, TMEM63A, TMEM87A, TMEM87B, TMEM9B, TMPPE, TMTC3, TMX1, TMX2, TMX3, TMX4, TOMM20, TOMM22, TOMM40, TOMM70, TOR1AIP1, TOR1AIP2, TOR1B, TOR3A, TOR4A, TPCN1, TPP1, TRAM1, TRAM2, TRIM29, TRIO, TRPV2, TSPAN6, TTC13, TTC17, TTN, TUBB, TXNDC5, TYW1, UBAC2, UBXN4, UFSP2, UGGT1, UGT1A6, UNC93B1, UQCR10, UQCRB, UQCRC1, UQCRC2, UQCRFS1, UQCRH, UQCRQ, USE1, USP19, UST, UXS1, VAMP4, VAMP7, VAPA, VAPB, VAT1, VCAM1, VKORC1L1, VLDLR, VMA12, VMP1, VPS35, VPS4B, VTI1B, VTN, WFS1, WLS, XXYLT1, YES1, YIPF3, YKT6, ZDHHC13, ZDHHC17, ZMPSTE24
Column: mmc5.xlsx-CD11b_IP_FC_2_after_CRAPome-List_of_proteins_detected_in_CD11b-immmunoprecipitated_IgG-EVs_after_removal_of_IP_contaminants_according_to_the_CRAPome_database_Related_to_Figure_4
Caption: detected in CD11b+ IgG-EVs after IP (FC versus isotype control beads > 2; see **Table S4**)  Table S4. List of Proteins Detected in CD11b-Immunoprecipitated MC38 IgG-EVs (FC Versus Isotype Control Beads > 2), before and after CRAPome Analysis, Related to Figure 4

Paper: PMC6581796
